Paper: PMC7901903
Source: Rummagene, which extracts columns of genes from supplementary tables. Genes are given as human symbols even where the study used another organism, and not in the table's order.

Column: fcell-09-638710.nxml--Human_GSDM
Caption: in GI tract, skin, esophagus, stomach and mammary gland (Saeki et al., 2000, 2007; **Table 1**)  The expression and function of gasdermin family members in humanGSDMAGSDMBGSDMCGSDMDGSDMEPJVK (DFNB59)
Genes (5): GSDME, GSDMC, GSDMA, GSDMD, GSDMB
